Paper: PMC12465049
Gene lists read by software from the paper's tables and supplementary files (Rummagene). Names were converted to human gene symbols, whatever the organism studied; row order is not kept.

Column: main.nxml-Table_2-Cancer
Genes (11): CA9, CD44, CHRNA3, EGFR, FGFR2, FGFR4, JAK2, KRT17, PLK1, TP53, WNT2

Column: mmc2.docx-1-Gene
Genes (11): ALK, CD274, CHRNA3, DNMT3B, ERBB4, FBXW7, FGFR3, FGFR4, IRF5, TP53, TTR
